Paper: PMC7115193
Gene lists read by software from the paper's tables and supplementary files (Rummagene). Names were converted to human gene symbols, whatever the organism studied; row order is not kept.

Column: mmr-21-05-2227.nxml--Unnamed_2
Caption: which are the median LFQ intensity values of the three replicates of each sample (**Table I**)  Log2 median LFO intensities of 50 skin-barrier-related proteins detected in the normal forearm skinGene namesKRT10KRT14KRT16KRT17KRT9KRT23KRT31KRT33BKRT34KRT1KRT2KRT5KRT6AKRT6BKRT77KRT78KRT80KRT86FLGFLG2LORHRNRXP32TGM1TGM3ALOX12BALOXE3S100A14S100A16CASP14BLMHARG1HALSERPINB12A2ML1JUPPLECDSPDSG1DSC1CDSNANXA2GAPDHAZGP1GSDMAKPRPECM1TXNCATAHNAK
Genes (49): KRT2, JUP, KRT14, AZGP1, DSC1, HRNR, ARG1, KPRP, KRT17, CDSN, FLG2, DSG1, KRT31, KPLCE, KRT16, CAT, ALOX12B, GSDMA, KRT78, KRT34, HAL, DSP, KRT6B, KRT77, ECM1, KRT10, SERPINB12, KRT86, ALOXE3, KRT6A, KRT1, AHNAK, KRT9, FLG, KRT23, KRT80, S100A14, GAPDH, S100A16, TGM1, TXN, ANXA2, TGM3, BLMH, PLEC, KRT33B, KRT5, A2ML1, CASP14
